Source: Rummagene, which extracts columns of genes from supplementary tables. Genes are given as human symbols even where the study used another organism, and not in the table's order.

Genes (2397): XRN2, CD52, PPP1R18, SNRPB2, NDUFS8, KDSR, ZNRF2, CD7, ACTR3, TRIM44, EID1, FYN, PHF20, CHMP2B, EFHD2, DYNLT1, TOX2, SOD1, RBM39, TPR, CCND3, FGFR1OP2, CMPK1, HNRNPK, SF3B2, NDUFAF3, PJA2, SYNGR2, PDCD1, LMAN2, GPR171, SNRPB, SLC7A5, IFI44L, ATXN2L, DEF6, ARID1A, ODC1, CHCHD1, MRPL20, IPCEF1, SNX9, TMEM179B, GPI, CLDND1, OAS3, MAF, PMF1, NMB, AKAP13, RBBP4, HOPX, FIS1, SMCHD1, BTN3A1, CBX3, PBDC1, C9orf78, SPATS2L, MBNL1, HTATIP2, PSMB10, TARS3, BTG2, PAFAH1B1, LEF1, NDUFA3, MDH2, SIRPG, NDUFA7, PLEKHO1, IL7R, NAA38, ATXN7L3B, PSME2, SERTAD1, NDFIP2, GBP5, TNFAIP8, SNAP47, SIVA1, PSMC5, MAX, CNPY2, MDH1, EIF1, UBE2N, HERC5, TWF2, H1-3, CD81, HDAC1, CFAP97, TFDP2, HMGB1, MT-CO1, SLA, CYTIP, FAM3C, LAMP1, MOB1A, EIF3A, SSR1, ATP6V0C, SH3KBP1, GCC2, STAT1, SNRPF, ARIH2, PTPN7, SSR2, HSPA1A, NDUFS7, REEP5, USP15, DDX5, CD47, H1-4, POLR2G, CLIC1, PRNP, ARHGAP25, RTN4, TIAM1, TAPBP, EPB41, RSBN1L, PGLS, GSTP1, CEBPB, SIAH2, ATAD5, FUT8, TBC1D10C, CPNE3, CBFB, RNF149, KDM6B, CCNB1, DNAJC7, ARAP2, NCK2, PNISR, FAM133B, SAMD3, MRPL54, AGFG1, COMMD8, NDUFA11, TTC14, RHEB, TRA2B, HNRNPA3, PRELID1, RNPS1, ANAPC5, HSPA8, HSP90AB1, KLRC3, NEDD8, SMC1A, SMARCA2, HNRNPUL1, RIN3, CD3D, HCST, DDT, MRFAP1, EZH2, PHB1, MRPS34, SRRM1, PRMT2, FOSL2, TNFSF13B, PPP1R2, NEDD9, FUNDC2, PCF11, GOLGA8A, MAPK1, YWHAQ, USP14, PTPN2, TNFAIP3, MAP3K2, ZFP36, GTF2I, DYNLL2, RBM3, NSA2, RFC1, NFAT5, DUSP5, AFTPH, SAMHD1, KIF2A, MZT2B, DENND1B, KMT2E, NDUFB1, SFXN1, IRF3, HSPH1, MIA3, DYNC1LI1, ADH5, PNP, POLR1H, ARRDC3, SPRY2, TXNL1, DDX39B, AKIRIN2, SUMO1, ANXA6, TSC22D3, TBCC, AP2S1, PSMD9, RAB10, MT-CO3, BBX, BACC1, CD37, BAZ1A, HBS1L, NICOL1, CLNS1A, TUBB4B, PSMD13, RSRP1, TGOLN2, HSP90AA1, SLC4A7, DBF4, IRF7, RGS10, FNBP1, COX7A2L, ATXN7, ORMDL2, ASAP1, CTCF, CALCOCO2, DSTN, SLAIN2, SCAND1, CORO1A, CXCR3, KIF11, BIRC6, ARL6IP1, LIME1, PTMS, AMD1, CD3E, DHRS7, ZC3H15, MT2A, DBNL, EIF1B, KIF5B, PACS1, PYCARD, SAP18, LGALS3, ELOVL5, SMARCE1, SRP14, PNN, EEF1A1, SMAD7, CDKN2D, STARD7, ITK, ECHS1, PDS5A, ACTG1, NRBP1, PSMC4, ANAPC16, ZMAT2, PSMB2, YWHAZ, LGALS9, RBBP7, SERPINB9, SOCS1, MRPS31, GPR183, TMED10, ATM, TOP2A, CCDC12, RAB29, XIAP, ELK4, C6orf62, AP2M1, AATF, SARNP, SYNE1, PCGF5, TRIM8, LTB, REXO2, S100A10, PPDPF, BRD1, TMBIM6, DOCK11, MRPS12, MT-ND5, IER2, HNRNPC, PICALM, ETFB, CISD3, OGT, VAV3, TUBA1B, MANF, NDUFS6, CH25H, HERPUD2, CMTM3, TXK, NUCB1, AGO2, KMT2A, LSM8, TSPAN5, BBLN, DDX21, KPNA4, TNIP2, ARF5, H2AZ1, HLA-F, PSTPIP1, APOBEC3C, DARS1, R3HDM2, COPB1, LAT, ATP6V0E2, SKIL, WAPL, WDR1, ICAM2, CXXC5, SRSF6, RBMS1, SETD2, ETF1, ZBP1, SSU72, COPS6, GNB1, REST, H1-10, UBE2H, TULP4, DENR, TUFM, SEC62, SF3B6, NKTR, MAN1A2, CCT2, SVIP, CENPW, CYCS, CD27, ADD3, COX14, HNRNPDL, TMED2, PTPRC, TMX4, HLA-DMA, UQCRC2, GDI2, TTC39C, LIMD2, MATK, PSMA1, MALT1, TACC1, IDI1, PPP2R5E, ROMO1, XRCC5, PLEKHA2, H2AZ2, ITGA4, VCP, EIF2S3, CXCR6, UBE2L3, PPM1K, MT-ATP6, GUK1, RLF, STK24, UPF3A, HECA, CCNK, SLC25A5, SNRPD2, IL16, PHF3, ARPC1B, DDHD1, TXNL4A, CRTAM, G3BP2, NUDT1, YY1, DNAJC8, GPS2, KLRK1, STMN1, ATAD2, EIF3D, ARHGAP9, FAM204A, DNAJB4, TRIM14, MRPL33, PRRC2C, GCHFR, PRKCB, SAMD9L, AHSA1, PSMB1, NDUFB7, KLF2, S1PR4, ZBTB38, VPS28, HSPB1, TIAL1, CYTH1, CGGBP1, ZBTB1, SRI, CLINT1, SNX6, ZRANB2, POLR2J3, PGK1, IFITM3, MPC1, THRAP3, BIRC3, CDK2AP2, GLIPR1, METTL8, BRK1, CLIC3, HSPE1, LY6E, LAYN, SUMO2, GLG1, SMARCA5, RBM33, BOD1L1, ARGLU1, YBX1, C11orf58, ADAM10, PFDN2, PSMA3, MAP3K8, CUL3, OSTF1, GLS, PDCD5, PPP1R7, CSRNP1, IL32, AREG, VAMP2, PPP2R5A, TALDO1, DECR1, JMY, EGR1, KLF13, EIF3J, WSB1, RAD21, NDUFB4, RSRC2, COX16, MORC3, HLA-DRB5, PDE7A, PPP4R3B, CDC26, RSF1, ARHGAP18, CX3CR1, SELPLG, NAP1L4, RAB5A, SFPQ, MTHFD2, CYBA, SPCS1, IKZF4, RALA, SUPT5H, FAM53C, OASL, PFN1, HMMR, ZNF644, LARP7, IFI35, EIF3E, NENF, SMAP1, CHMP1B, CDC73, PDCD2, CEP85L, NDUFA10, SP140L, CBLB, MYADM, JOSD1, CXCR4, P4HB, MRPL18, CDC37, KPNB1, PSMB3, B3GNT2, RNF213, PHACTR2, LSM14A, PPP1R12A, PRKDC, ODF2L, AKNA, ANXA1, PARP8, PDCD6, SUB1, SERINC3, SLK, TERF2IP, CAMK4, ATP6V1E1, SLF1, LPIN1, UBA52, ZWINT, BTG3, PAXBP1, JMJD6, PYHIN1, RDX, PHB2, TRAPPC5, ZNF683, CCL4L2, BCL7C, SELL, PTPN11, ACIN1, RBBP6, PCED1B, JAZF1, SOCS3, SLC3A2, ENO1, SERINC1, NIN, EIF5B, PCMTD1, NSD1, ZRSR2, TES, ARPC4, TPT1, C1GALT1, TRIM38, WDR82, HM13, MYO1E, TRABD, EIF6, MRPL34, PAPOLA, RNF115, BUB3, IDH2, MED10, SEC14L1, PIM1, APOL3, ARF1, TOMM5, FKBP8, SBDS, IGBP1, TAX1BP1, TIPARP, HIGD2A, GYG1, ZBTB7A, MAML2, MCL1, EMB, DOK2, FGFBP2, H3-3B, BACH1, SLC25A6, SENP6, COX6B1, NHP2, MBP, TLN1, CCDC59, BSG, CDK11A, SDHD, IGFLR1, TGFBR2, BTLA, PTK2B, ZNF267, ALOX5AP, SH3BP5, STAT2, APEX1, SDF4, C1D, SEC61G, NDUFB10, ITGB1, TRMT112, GSPT1, EEIG1, PFDN6, EMD, TNFRSF9, EIF3K, KLRC1, PPM1B, TNFSF10, CHD1, ADD1, GIMAP1, TUBA4A, GHITM, TBX21, CD53, ANP32E, RUNX3, RNF125, ZC2HC1A, PDE4D, TIMM8B, RGS1, CXCL13, EIF5A, GTF3C6, LNPEP, HSPA1B, SENP7, YWHAB, DEGS1, TTC1, BRD7, DDX24, CCR4, TMPO, CHMP4A, C19orf53, ACTR2, YWHAE, S1PR5, ARRB2, SMC5, IFIT3, PSMA7, AIMP1, BCL11B, FBL, PLAC8, CENPF, BANF1, SNRNP200, FOXP1, CD6, XCL2, CEBPD, ATP13A3, CEP350, MPHOSPH8, GABARAP, POLR2L, DNAJB14, IFIT1, HNRNPL, NDUFB8, IKZF2, COX17, MYL12A, CHCHD2, HMGN4, HP1BP3, CLPP, SRSF10, UBTF, TBC1D2B, OSBPL8, CDC42SE2, GALNT1, HNRNPUL2, CCL20, METAP2, CD59, GRAP2, TRAT1, GNG5, HMGN1, AQP3, SCML4, EPSTI1, ZNF106, H3C2, GTF2B, FAU, RNPEPL1, CCNDBP1, MYCBP2, WIPF1, CHMP2A, NFKBIZ, TRAF3IP3, TMEM256, CHD4, HAX1, GGNBP2, CCL3, SFT2D1, JAK1, CDKN3, NUB1, TMX1, ARL3, NUCKS1, EIF4A1, LCP2, EEF1G, TTC3, ATP6V1F, DDX60L, RAP1A, TAOK3, ACP5, KHDRBS1, SNRPN, ACP1, MBD2, TPI1, GRSF1, RAN, NAA50, IK, ITM2C, ATP11B, NCOA7, HELZ, PSMD7, PALM2AKAP2, RORA, PPHLN1, PARP14, UXT, GZMB, TBC1D4, HNRNPR, TSPAN14, CTLA4, CDC5L, PABPN1, LAMTOR5, PNPLA8, FAM120A, VAMP8, MAL, NUDT4, NT5C3A, CNST, PDCD4, ZCCHC2, LAMTOR4, CD83, PRDX1, FNIP1, BNIP3L, STUB1, ATF7IP, RGS16, COX8A, THADA, SSH2, SDCBP, SLIRP, GMFG, SRSF11, PHIP, TBC1D1, WTAP, EIF2A, CFLAR, KRT81, CD46, HLA-DQA1, AAK1, ASH1L, DPP4, RASAL3, IRF9, KIF20B, SYF2, ERAP2, FERMT3, SF1, PDIA3, LSM7, PTPN4, LUC7L3, HLA-DPB1, CAPZB, OPTN, SNX17, GADD45GIP1, RCSD1, ITPR1, COPS2, APLP2, DYNC1I2, TRIP12, ADSS2, ATP6V0E1, ANP32B, CKS2, TNF, KANSL1, DUSP10, ZNF428, MYLIP, FKBP1A, H1-5, COX5B, TKT, INPP5D, TSTD1, ZEB2, POLR2F, RRM2, XPO1, RAB2A, NKG7, ERLEC1, SREK1, ARIH1, MPC2, ATRAID, CCR7, NUDT21, ZBTB35, ITSN2, ANKRD44, CHN1, RHOG, RBMX, NEU1, USF2, PRMT1, MRPS6, TIFA, TRAPPC6A, PUF60, TBCB, PTBP3, ICOS, EIF4A3, CCT8, STING1, APRT, UPF2, UBE2S, HNRNPA1, SUCO, DNAJC3, TNIP3, TNFSF14, SRSF5, KAT6A, ATXN1, H2AJ, HELLS, IQGAP2, TPX2, CIAO1, PIM2, MAGEH1, CSDE1, CEP78, DNTTIP2, CTSB, NUDT5, LAMTOR2, BZW1, IRF2BP2, TOB1, DDX17, GBP4, EMC7, ICAM3, PTEN, GOLGB1, CSGALNACT2, CAPZA2, ATP6V1G1, SSNA1, SPTAN1, XCL1, ZNF292, OAS2, PLSCR1, CASK, VPS13C, IFNG, TAP2, ZC3H8, DYNC1H1, HCLS1, SMS, NMRK1, NABP1, PRDX5, MTDH, DPP7, HLA-B, IFIH1, ASXL1, ITGA1, TMEM258, ME2, CDK6, IAH1, STRAP, CEP55, HLA-C, SMC2, GNB2, VIM, WDR33, MAD2L1, DPY30, DNAJC9, SMAP2, ITGB2, DUSP2, RAB8A, NDUFB3, TRIM56, PHTF2, AKAP5, SPTY2D1, KIR2DL4, ISCU, CITED2, PARK7, IFITM2, MAF1, CD48, MT1X, SCAF11, HADHA, VOPP1, SNF8, LSM10, STAG2, BUD31, HAVCR2, TBCA, PKM, SNRNP70, MAP2K2, ACSL4, RGL4, IFIT2, TDG, ISG20, SRGN, NCOR1, ABI1, SYNRG, CORO1B, RASGRP1, ARHGAP15, GABARAPL1, KDM2A, SIGIRR, MRPS24, PDLIM4, SQSTM1, RPA3, CCT4, TMOD3, NOP58, IKZF1, PPP1CA, BTN3A2, FBXO5, PGM2L1, S100A11, ARHGDIA, PTPRA, RNASEK, HMGB2, NDUFB11, WASF2, DNAJA2, RNASEH2B, TOMM20, RAB5C, DGKH, CHD9, CEBPZ, ST8SIA4, RHBDD2, ZDHHC20, INPP4B, NDUFA1, DUT, SNRPG, MCM3, CNTRL, MAPRE1, PTBP1, FKBP11, ANP32A, GNLY, STAU1, PTPN22, WDR26, KLRG1, LAPTM4A, CREBRF, SESN1, PARVG, PRKX, TYMS, TP53INP1, MPLKIP, AKIRIN1, PPP1CC, F5, PSMB8, SNW1, ABCF1, TIMP1, SHOC2, FXYD5, SYNCRIP, NCR3, PARP9, C12orf57, TNFSF12, PPP2R2A, NFIL3, ZFP36L1, ATP10D, ENY2, DRAP1, LMNA, PRPF6, RAB27A, MRPL41, SDF2L1, SCP2, GADD45A, CARHSP1, N4BP2L2, RER1, ERGIC2, ARF6, NCF4, SLC75A1, CWC15, SH3BGRL, FBXW7, PIK3R1, U2SURP, SLC25A3, HIPK1, SEC11A, CD82, PCBP1, FCGR3A, HNRNPF, UBE2D3, EPC1, SLC39A10, FDPS, PREX1, LCK, PDCD10, TYROBP, GPATCH8, DDIT4, ERP44, USP47, SYTL2, OCIAD1, DCXR, SRSF3, MCM7, HSPA9, TNRC6B, PPP1R15B, DEK, MED13, TRAF5, ZFAND6, EEF1B2, TRADD, DDX3X, CTSD, RHOB, SSBP1, TRAPPC10, SYAP1, TC2N, H4C3, IER5L, COX7C, SMC4, TNFRSF18, THOC7, OCIAD2, DYNLL1, DYNLT3, HERC1, PER1, POLR2K, RNASET2, CDKN1A, FANK1, PSME1, MX1, NRDC, TXNIP, UGP2, NDUFC2, KMT2C, SPEN, LASP1, DOCK8, THYN1, RCAN3, RGCC, TMSB4X, SOS1, MGST3, PTPN12, CNOT2, FTL, NDUFB6, DNAJC19, NIPBL, PRDX2, PAG1, PPP1R15A, CTSL, GOLGA8B, THUMPD1, NFE2L2, SS18L2, DNAJA1, SUPT4H1, PPP1R10, EIF3G, CAMLG, LRP10, SUMO3, CRIP1, PTGES3, RECQL, POU2F2, ZBTB16, MIF, SCAMP2, VPS4B, ITGAE, ZFAND2A, CDC42, CCM2, TOMM22, RAP1B, GNAS, MYH9, SNRPD1, STIP1, STOM, DAD1, PITPNC1, RBM8A, TYMP, COXFA4, EIF5, M6PR, PSMA5, IL2RG, VAMP5, RALBP1, ZNF800, CNN2, TRAPPC4, CD247, TNFRSF14, DNAJB6, PHPT1, DR1, SIT1, CDV3, MED4, ST13, SERBP1, CCT6A, NMI, TMED9, MX2, TPP1, AP2B1, FAM107B, PBXIP1, PSMG2, TCF25, BRD2, HNRNPH1, GNAI2, TSNAX, CCDC6, CSNK1A1, SEMA4D, SRP9, LAPTM5, GIMAP7, COQ10B, EPRS1, IFI16, HLA-E, UBXN1, LAP3, PHLDA1, SERF2, MDFIC, RBM4, CCL5, ZFP36L2, RHOA, PIP4K2A, XRCC6, NXT1, MTIF3, RPN2, PRP4K, SMDT1, TMIGD2, CCSER2, RSBN1, HMOX2, HAUS3, UPP1, PABPC1, TAGLN2, EIF4E, CHD3, NDUFA12, SETX, MAT2A, KTN1, ATRX, PYURF, RNF7, YPEL5, KRR1, KAT6B, LPXN, PA2G4, CD2BP2, CD96, SLC2A3, MSN, FAS, GPX4, EIF4G2, DENND2D, RNF181, TUBB, ANXA5, EIF3I, KLF9, TAB2, ACAP2, PFDN1, TMEM59, PSMC1, PIM3, NONO, PCSK7, SRP19, RSAD2, ANKHD1, EMP3, CBX5, FOSB, TMEM14B, UBC, UBE2T, OXNAD1, MPRIP, GZMH, SLAMF7, LDLRAD4, SMIM7, CALR, UBE2L6, EVI2B, COA4, TCEA1, NOP56, STAT3, DTX3L, OTUD5, MYO1F, ASPM, RAB7A, STK10, DDX6, CD84, SPAG9, TAGAP, SEC61B, TTN, SYPL1, WAC, CHMP3, CMC1, DDIT3, SYTL3, CNBP, ARPC3, CD40LG, ZC3H7A, SRSF7, GZMK, CD8B, NOP10, ILF3, DUSP16, PPP4R3A, IVNS1ABP, FAM111B, PHF11, UBE2F, HEXIM1, RGS19, MAZ, ENSA, NDUFA2, TMEM14C, COPZ1, TXN2, TGFB1, BAG1, ARL4C, PCM1, UBE2V1, BCL2L11, TAF10, ARL5A, PSMD8, MIDN, FUBP1, DOCK2, C1orf21, ARPC2, GATA3, APOBEC3G, HNRNPA0, IL2RB, IER5, IL10RA, LEPROT, NELL2, HSPA5, PPM1G, PTP4A2, PPP1R14B, ADGRG1, PLEK, PEBP1, NBN, EMC6, PPP4C, FOXN3, RNF19A, TLK1, SGK1, SYT11, ETNK1, CHST12, CCND2, CLEC2D, SH3GLB1, GZMA, RAB21, UQCR11, PDLIM2, PURA, SOD2, PRPF8, STT3B, ATP1A1, PRR13, MAP1LC3B, TRABD2A, ARLN, PELI1, ERVK3-1, CLEC2B, ERP29, UBL5, TPST2, HNRNPD, MYO7A, TSPO, RBM22, OSTC, NT5C, TMEM248, PTPN1, UBE2A, PRDM1, COMMD6, HERPUD1, PCBP2, NCOA3, BDP1, DDOST, CDC42SE1, CTSZ, KDM5B, GTF2A2, MRPL52, DUSP4, RBPJ, DUSP1, IDS, CAPRIN1, TMEM123, CTSC, ENTPD1, RWDD1, ARL4A, DGKA, KLRD1, PSMB4, PTGER4, ZNF217, S100A6, CELF2, UQCR10, DYNLRB1, KLRB1, TNFRSF1B, GOLIM4, ILF2, ALG13, SSBP4, PIN1, PPP4R2, INTS6, DNAJB1, EP300, ATP6V0B, DLGAP5, SLAMF6, C1QBP, USP16, ABRACL, CCDC85B, PDIA6, METTL5, SUSD3, COMMD3, FNBP4, GADD45B, FDX1, H2AC20, NCKAP1L, WDR74, CWF19L2, USP3, SESN3, MYL6, LEPROTL1, H3-3A, ERO1A, LIMS1, LAIR2, SNRPE, ISG15, ARPC5, CD63, REL, B2M, NME2, TBL1XR1, SERPINB1, PCNA, DNAJC21, PDE3B, C18orf32, FYTTD1, PTPRE, STK17B, METTL23, FMNL1, SSR3, WDR83OS, KRAS, BHLHE40, SP100, MITD1, CDK12, CHCHD10, RHOF, ORAI1, FAM89B, CD28, ZNF706, RBM17, CALM3, LY75, UBE2C, TPM3, PITPNB, HSBP1, BCAS2, MRPS15, DDX46, EIF3M, PPIG, GBP1, SPCS2, EIF4B, SMC3, NDUFV2, TRAM1, CAST, DCTN3, KLRC4, MT1E, TSPYL2, ANXA11, CSNK2B, NDUFB9, UBE2D2, KLF6, FLNA, RHOC, CCDC107, SRGAP3, CD70, COX7A2, LARP1, SSB, RBX1, UBA2, ARHGEF3, ZNF831, MGAT4A, NACA, DEDD2, TNIK, ZNF331, LGALS8, LCP1, PRC1, MAFF, CENPE, LDHB, RILPL2, CCL4, ESD, NUFIP2, PSAP, MYO9B, PHF20L1, CMTM6, DNAJC15, NECAP2, LSM6, STK38, CALM1, MYOM2, SERP1, SAFB2, IFIT5, CTSH, TAF15, MRPS18C, HNRNPM, IFI27L2, RNMT, ISCA1, CD69, CPM, HPGD, TMEM219, GTF3A, UBB, RAB11FIP1, CACYBP, CMPK2, CCDC167, FOXO1, GAPDH, CD58, PDCL3, RAC2, ACAP1, UBE2K, HSD17B10, RAB8B, SLC5A3, ADRM1, STK4, CAB39, CD5, LPIN2, CCT5, STARD3NL, WNK1, PGAM1, TNRC6C, CNOT4, PPP2CA, SUPT16H, AZIN1, UGCG, CDC42EP3, SIRAL2, KGD4, EAPP, CYSLTR1, MT-ND4, PARP10, POLE4, CASP4, CFDP1, SPON2, ETS1, LDHA, H2AX, SUGT1, CD74, POMP, PFDN5, LSM2, SKP1, CPNE1, ITM2B, BIRC5, LIMA1, USP48, CD226, MYDGF, STAM, CHORDC1, ARF4, MRPL51, CASP1, CYLD, CUTA, SAT1, SPPL2A, GSTO1, NPC2, TCP1, TRIM22, LMNB1, MSI2, ZC3H13, LBH, ZFC3H1, NEMF, FIBP, RASSF5, PNPT1, CCNI, MZT2A, RABGAP1L, MCM4, RASSF1, MT-ND1, ASCC3, MRPL57, DNAJC1, MEAF6, UBXN4, TMBIM4, CHST11, NME3, IRF2, CNOT1, CAPG, MXD4, COMMD7, ELK3, PSMD4, SLTM, DBI, YTHDC1, FCER1G, GLIPR2, RNF167, G3BP1, DERL1, YME1L1, TNFSF8, PNRC2, CANX, SLU7, COX6C, DTYMK, CALM2, XAF1, CD99, OTULIN, HLA-DPA1, ZNF148, DIP2A, SPATA13, GPRIN3, TAF1D, PSMB7, GABARAPL2, FAM50A, SNRPC, ATP6AP2, UTRN, TM9SF3, CYRIB, DNPH1, ANKRD10, CST7, DHX36, SRPRA, SNTB2, ANAPC11, EIF4A2, UQCRH, FTH1, COX6A1, TNFRSF25, GNG4, CARD16, ERH, TMA7, SORL1, NHERF1, RAPGEF1, MLLT6, NSMCE1, GNAI3, SH3BGRL3, CLIP1, ECH1, SON, ARPC5L, ABHD17A, TANK, TCF7, VCF1, STIM2, RANBP1, GNA13, GIMAP2, RNF166, PAK2, UBE2M, CKLF, F2R, EZR, GNPTAB, EIF2AK2, PTPN6, PSMA6, RAB14, KRT86, MAT2B, SMIM10L1, BAX, JAML, NR4A1, UBL3, MACROH2A1, GPSM3, ANXA7, RAB11A, NUDC, RB1CC1, RALY, KDM5A, ANKRD36C, UQCRB, PNRC1, ZC3HAV1, PSMC3, NOSIP, TIPRL, FKBP5, KLC1, RABAC1, ID2, PPIA, TOX4, CLTB, ASXL2, NDUFA13, EVI2A, IRF1, ATP1B3, ROCK1, JMJD1C, VPS35, LYSMD2, PRKAR1A, CD2, KPNA2, MIEN1, KLRF1, HMGN2, NFKB1, MYBL1, NFATC2, RBM38, OTUB1, GGA1, PPCS, COX4I1, PRKACB, PSMA2, DHFR, OFD1, YTHDF2, CCNB2, VDAC2, NCF1, PRDM2, COX5A, DNAJB11, MAGOH, CHMP5, CTSS, NDUFA5, HADHB, HLA-A, VPS29, KIDINS220, POLR1D, FKBP3, COPE, SUZ12, SNU13, JTB, TMEM50A, SRSF9, PPP6R1, CHD2, MT-ND4L, RIOK3, OAZ1, ZNHIT3, NDFIP1, MAP4, DDX27, GPBP1, RIGI, SAMSN1, LAG3, PRF1, TOP1, BCAP31, CNOT6L, LGALS1, PSMB6, SF3B1, CAPN2, AHNAK, TGFBR3, UBALD2, MORF4L1, RSL24D1, MAST4, TMEM107, ZNF451, SP3, ARID5A, MT1F, GPR174, EDF1, CCDC50, TOR1AIP1, CHURC1, CFL1, CMC2, JUND, TMEM160, ITGAL, DIAPH1, HEBP2, TAP1, AHR, TXNDC17, LMAN1, PLIN2, XRN1, WAS, MTCH1, NDUFC1, CD79B, MT-ND3, RBCK1, BATF, PLEKHA1, ICA1, ARHGAP30, ERN1, MT-ND2, BST2, TNFRSF4, GSDMD, PRRC2B, VPS13A, XBP1, COX20, MED28, CD164, NDUFB2, HINT1, VASP, CTNNB1, TMEM154, FRG1, CAPNS1, POLR2I, LSP1, CSNK1G3, SKAP1, ALKBH7, PCMT1, PTPRJ, METTL9, IFI44, SET, APBB1IP, GIMAP5, CIRBP, DNAJB9, RASA2, URI1, CCNL1, SMARCC1, TMED5, SPCS3, BPTF, HERC6, IMP3, CCNT1, PARP1, N4BP1, TFRC, LSM4, CD200, KLF3, CLK1, BIN1, LTAP1, CCT7, ADAR, HDAC7, NPM1, VPS26A, CD44, LRRFIP1, BRCA1, NOL7, BTF3, UBE2B, AKAP9, SLC38A2, KDELR1, NASP, PIK3IP1, EIF2S2, P2RY10, TIGIT, GLUL, BIRC2, ANXA2, APMAP, NR4A2, SLC38A1, GLCCI1, CAPZA1, C21orf91, AFF4, ABCB1, TPM4, LBR, HNRNPAB, TMED4, C14orf119, PTTG1, FCMR, NR3C1, IL2RA, ZNF655, SP110, JARID2, HLA-DRB1, ELF1, TECR, SAMD9, ZNF281, TNIP1, GZMM, MYL12B, CIB1, MPG, WBP11, CASP8, SNX3, UBE2I, SSR4, CLECL1, SP140, IFT25, HLA-DQB1, NUCLEOLIN, LSM5, PMAIP1, LAT2, RAC1, LSM3, EEF1D, PPP1CB, HDLBP, PPA1, PPP2R5C, MAPKAPK2, ZNF652, PLEC, UFM1, CD4, ADGRE5, SLC30A1, RGS2, NFKBIA, BCL2, NAMPT, TMEM230, ARID4B, ACTB, POLD4, EIF4G3, ACTN4, CLTC, FABP5, C12orf75, ORMDL1, SKAP2, NAPA, NUCB2, CTSA, GRB2, UFC1, STK17A, AHI1, BRCA2, EML4, BCLAF1, MYO1G, RBM26, POLR3GL, USP7, ERICH1, ZNF394, ATF3, RAD23A, AIP, SERINC5, ARPP19, EIF4H, KRTCAP2, DGUOK, TMEM243, ATF4, CCT3, RSL1D1, HNRNPA2B1, S100A4, CSTB, SPRY1, MAP3K1, PRPF38B, NAP1L1, RNH1, QKI, TP53BP2, LPP, VAPA, CENPM, TOX, DDX60, ST3GAL1, PSIP1, BIN2, CREB3L2, PPIB, TMF1, BLOC1S1, ARCN1, TRAPPC1, JAK3, PHYKPL, FAM177A1, BRI3, GNG2, GOLGA4, CDK1, DCK, SPOCK2, CCNH, CREM, RTF1, TOP2B, CLSPN, DOCK10, DNMT1, MED15, CAP1, TUBA1C, DDX18, SARAF, SLAMF1, CD8A, PRKCH, NDUFS5, CTDNEP1, SRSF4, MACF1, MIER1, IL6ST, SEC11C, OAS1, MT-CYB, GALM, HUWE1, LYST, NIFK, ZNFX1, MRPS21, GALNT2, PSMA4, BNIP2, OST4, ATP2B1, FCRL6, SNX5, IKZF3, MAPK1IP1L, CSK, THOC2, PLP2, SPN, BTG1, RAPGEF6, EWSR1, SRP72, ZEB1, ARHGEF6, SF3B5, THEMIS, FOXP3, EIF3F, BAZ1B, ZNHIT1, SHISA5, NDUFB5, COX7B, BRD4, UQCRQ, UQCRFS1, PAIP2, LUC7L2, CYFIP2, KLRC2, RUNX2, SUN2, NAA10, JUNB, FIP1L1, CKS1B, FLT3LG, CDKN1B, TMCO1, ARID4A, ARID5B, ATG12, RIF1, PET100, STAT4, UCP2, POLR2J, ABI3, CD3G, IFITM1, BLOC1S6, ARL6IP4, EIF3H, RPA2, CCDC69, CLTA, GADD45G, PCNP, GBP3, TAF7, CNIH1, ZFP91, TXNDC12, HLA-DRA, RHOH, PTMA, IGF2R, CENPC, ZNRF1, ITPR2, RALGDS, LYAR, SLFN5, TSPYL1, SH2D1A, FUS, VDAC1, LAMTOR1, HSP90B1, ARHGEF1, HTATSF1, MDM2, RAB1A, ZFR, HIF1A, MCM5, SH2D2A, CDC14A, ARHGDIB, EIF3L, RNASEH2C, YPEL3, YIPF5, N4BP2, DAZAP2, MKI67, ARL6IP5, CCDC88C, TRA2A, TSHZ2, TRANK1, AURKAIP1, MT-CO2, ZFAND5, ARID1B, TOMM7, PSMD11, SRPK2, VDAC3, GPR65, PRPF40A, ATP2B4, HSPD1, SNRPD3, TMEM165, KRT10, NSMCE3, CTSW, JUN, NCOA1, GTSE1, IFRD1, TMSB10, YWHAH, MAPRE2, APOL6, HMGN3, CD2AP, NUSAP1, ZYX, RANBP2, LRPAP1, TSEN54, PSMB9, ITM2A, PSENEN, EFCAB14, ZAP70, TMEM167A, NDUFA6, CCDC186, GBP2, EVL, TUBA1A, CMIP, H1-2, GIMAP4, GLRX, NDUFAB1, METRNL, CRBN, IFI6, EEF2, SURF4, CCR5, VMP1, HNRNPH3, RTKN2, GYPC, TLE4, GSTK1, PRMT9, RBL2, UHMK1, TNKS2, MIS18BP1, TK1, TXN, SRSF2, ATOX1, POLR2E, AP3S1, HELB, ELMO1, IFNAR2, PDE4B, ZCRB1, CARD8, POLR2A, RNF145, COA1, PRDX6, DCP2, FOXN2, ANKRD28, FOS, PDAP1, MTPN, SYNE2, PLK3, EPS15, COTL1, PPP3CA, DGKZ, ANKRD12, EIF1AX, CDC40, LITAF, CCDC91, IQGAP1
Column: 41467_2026_70715_MOESM10_ESM.xlsx-Supplementary_Data_8-Unnamed_6

Paper: PMC12979737 (part 2 of 3)
